Paper: PMC5509965
Gene lists read by software from the paper's tables and supplementary files (Rummagene). Names were converted to human gene symbols, whatever the organism studied; row order is not kept.

Column: v1.xml-Table_I-Target
Genes (5): KRT5, HMOX1, KRT14, KRT16, KRT17
